Paper: PMC5876753
Source: Rummagene, which extracts columns of genes from supplementary tables. Genes are given as human symbols even where the study used another organism, and not in the table's order.

Column: fgene-09-00097.nxml--Associated_gene
Caption: Table **4**  Gene-based association analysesGDF15LRRC25MIR3189PGPEP1B3GALT6SDF4TNFRSF4
Genes (7): KCNN1 TMEM59L LRRC25 ELL PGPEP1 LSM4 SUGP2

Column: fgene-09-00097.nxml--Gene_name
Caption: Table **4**  Gene-based association analysesGDF15LRRC25MIR3189PGPEP1B3GALT6SDF4TNFRSF4
Genes (6): B3GALT6 GDF15 PGPEP1 TNFRSF4 SDF4 LRRC25
